Gene lists read by software from the paper's tables and supplementary files (Rummagene). Names were converted to human gene symbols, whatever the organism studied; row order is not kept.

Genes (2058): AAAS, AAMDC, ABAT, ABCA10, ABCA3, ABCA8, ABCB9, ABCC5, ABCF1, ABHD18, ABI1, ABI2, ABR, ABRAXAS1, ABT1, ABTB1, ACBD5, ACE, ACOT1, ACSL4, ACSS1, ACTG1, ACTL6B, ACTN1, ACTR1B, ACTR3, ACTR8, ACVR1C, ACVR2A, ACVR2B, ADAM15, ADAMTS1, ADAMTS5, ADAMTSL2, ADARB2, ADCK1, ADCY6, ADCY9, ADD3, ADGRG1, ADGRG2, ADGRG5, AFF3, AGFG2, AGO1, AGO4, AGPAT2, AGPAT3, AGPAT5, AGPS, AGT, AHDC1, AIFM1, AJM1, AKAIN1, AKAP10, AKAP13, AKT1S1, AKT3, ALDH2, ALDH6A1, ALDH9A1, ALG12, ALG14, ALKBH2, ALKBH6, ALKBH7, ALS2, AMDHD2, AMY2B, ANAPC1, ANAPC13, ANG, ANGPTL2, ANK2, ANKEF1, ANKFY1, ANKRD13D, ANKRD20A1, ANKRD28, ANKRD34B, ANKRD44, ANKRD55, ANKS1B, ANO10, ANP32A, ANTXR1, ANXA2, ANXA6, AOPEP, AOX1, AP1M2, AP3B1, AP4E1, AP5S1, APBB1, APCDD1L, APOL2, APOL6, APOOL, APRT, AQP11, AQP12A, AQP3, AQP9, ARAP1, ARFIP1, ARHGEF10L, ARHGEF3, ARHGEF9, ARK2N, ARL1, ARL13B, ARL4C, ARL5B, ARMCX4, ARPC4, ARPIN, ARRB1, ARRDC1, ARRDC3, ASAP1, ASB1, ASB13, ASH2L, ASPH, ASPSCR1, ASTE1, ATAD3B, ATG10, ATG16L1, ATG4D, ATG9B, ATMIN, ATOSB, ATP13A1, ATP13A2, ATP1B1, ATP1B3, ATP2A3, ATP2B4, ATP5MGL, ATP6V0B, ATP6V1E1, ATP6V1G1, ATP8B2, ATXN1, ATXN3, AXIN1, AXL, AZI2, B2M, B3GALNT2, B3GNT7, B4GALNT3, BAALC, BACE2, BAG3, BAHCC1, BAIAP3, BAK1, BANK1, BBLN, BBS9, BCAM, BCAS2, BCAS3, BCAS4, BCKDK, BCL2L11, BCL3, BCL6, BCLAF1P2, BEX1, BEX5, BHLHE40, BICDL1, BICRA, BICRAL, BIN1, BLOC1S2, BLVRB, BNIP3, BNIP3L, BOLA2B, BOP1, BORCS5, BPNT1, BPNT2, BRAP, BRAT1, BRF1, BRSK1, BSG, BSPRY, BTBD6, BTBD9, BTG1, BTG2, BTN2A1, BUD13, C11orf58, C12orf60, C19orf47, C1D, C1QL1, C1RL, C1orf174, C1orf198, C1orf210, C2, C20orf96, C2CD4A, C2CD4B, C2CD5, C2orf76, C2orf78, C3orf38, C3orf80, C4orf33, C5orf15, C6orf52, C8orf44-SGK3, C8orf88, C9orf85, CA11, CA5B, CA8, CAAP1, CACFD1, CACNA2D2, CACNG5, CACYBP, CALD1, CALN1, CALU, CALY, CAMK1D, CAMSAP3, CAMTA2, CANT1, CAPN1, CAPN15, CAPS2, CARD19, CASC3, CASKIN2, CASP2, CATSPERB, CATSPERD, CATSPERT, CBLB, CBR4, CBX7, CCDC117, CCDC127, CCDC149, CCDC163, CCDC191, CCDC22, CCDC25, CCDC59, CCDC61, CCDC77, CCDC85C, CCND2, CCNG1, CCNJ, CCNK, CCSER1, CCT7, CD151, CD2AP, CD47, CD55, CD81, CD99, CDC42SE1, CDC42SE2, CDH1, CDH23, CDK17, CDK20, CDK5R1, CDK7, CDKN1A, CEBPD, CELF2, CELF3, CELSR2, CENPB, CENPQ, CENPS, CENPX, CEP350, CEP57L1, CERT1, CETN2, CFAP221, CFAP251, CFAP410, CFAP44, CFAP68, CFAP95, CFAP97D1, CFC1, CFC1B, CFL2, CGGBP1, CHAC1, CHAMP1, CHCHD10, CHDH, CHEK1, CHGB, CHMP3, CHMP7, CHN2, CHP1, CHPF2, CHRM3, CHRNA3, CHRNA5, CHST12, CHST2, CHTF8, CHTOP, CIC, CILK1, CILP, CIP2A, CIPC, CIRBP, CIROZ, CITED2, CIZ1, CKB, CKMT1B, CKS1B, CLCN6, CLDN11, CLDN4, CLEC11A, CLIC1, CLK4, CLNS1A, CLSTN1, CLU, CLUH, CLYBL, CMC1, CMC2, CMTM6, CMTR1, CMYA5, CNBP, CNDP2, CNIH2, CNIH3, CNPY2, CNPY3, CNTN5, COA5, COG6, COL27A1, COL6A3, COMMD8, COMT, COPA, COPE, COPRS, COPS2, COQ2, COQ4, COQ9, CORO7, COX14, COX7A1, COX7B, COXFA4L3, CPAMD8, CPE, CPQ, CPSF4, CPT1C, CRACR2B, CREG1, CRIP1, CRIP2, CRIPT, CRLF1, CRLF3, CROCC, CRTC1, CSNK1D, CSRNP1, CSRNP2, CSTB, CSTF1, CTDSPL, CTNNA2, CTSB, CTSF, CTSL, CTTN, CUBN, CYFIP1, CYP2R1, CYP2U1, CYP51A1, CYRIB, CYSLTR1, CYTH1, DAB1, DAD1, DAPK3, DAPP1, DAZAP1, DBN1, DCAKD, DCUN1D1, DCUN1D3, DCUN1D5, DDAH1, DDC, DDHD2, DDIT3, DDR1, DDR2, DDX19B, DDX41, DDX55, DDX59, DDX60L, DECR2, DENND11, DENND2B, DENND2D, DENND3, DENND6A, DGCR6L, DGKB, DGKD, DHFR, DHFR2, DHRS2, DHRS4, DHX32, DHX34, DIAPH1, DIAPH2, DIP2C, DIRAS1, DISP2, DISP3, DKK2, DKK3, DLGAP4, DLST, DMAC1, DNAAF9, DNAH10, DNAH12, DNAH8, DNAJA1, DNAJA4, DNAJC12, DNAJC13, DNAJC17, DNAJC22, DNAJC25, DNAL4, DNER, DOCK10, DOHH, DORIP1, DPH2, DPH3, DPPA3, DPY19L1, DPY19L3, DRC8, DRC9, DSE, DSG2, DTNB, DTX3L, DUOX2, DUS4L, DUSP1, DUSP19, DUSP26, DUSP5, DUSP7, DXO, DYNC2H1, DYNC2LI1, DYNLT2B, DYNLT3, E2F4, ECD, ECHDC3, ECI1, EDC4, EDF1, EDIL3, EDRF1, EEF1AKMT1, EEF2K, EFCAB5, EFHC1, EFHD2, EFL1, EFR3A, EFTUD2, EGFL7, EGLN1, EIF1B, EIF2AK1, EIF2B4, EIF3A, EIF3M, EIF4E2, EIF5, EIF5A, EIPR1, ELF3, ELL2, ELMO3, ELOVL1, ELP4, EMC3, EML3, EMSY, ENAH, ENAM, ENDOD1, ENO1, ENO2, ENPP6, ENTR1, EPAS1, EPB41, EPB41L2, ERAP1, ERF, ERGIC1, ERI1, ERMP1, ERN1, ERO1A, ERO1B, ERP44, ETFDH, ETS2, ETV1, ETV3, ETV5, EVA1A, EVA1B, EVL, EXO5, EXOC6, EXOC6B, EXOG, EXTL3, F8A3, FAABTP, FAAH, FAAH2, FABP5, FAM107B, FAM111B, FAM114A1, FAM117A, FAM135B, FAM149B1, FAM167A, FAM174C, FAM20C, FAM221A, FAM241A, FANCD2, FAR1, FARSB, FASTK, FASTKD1, FAT1, FBN1, FBXO10, FBXO32, FBXO33, FBXO38, FBXO44, FBXO45, FBXO48, FCHO2, FDXACB1, FECH, FEM1C, FERMT2, FFAR4, FILIP1L, FKBP11, FKBP14, FKBP2, FKBP5, FLOT1, FLVCR1, FLYWCH2, FMC1, FMN1, FMR1, FOS, FOXA3, FOXK1, FOXN2, FREM1, FRK, FRMD4A, FRY, FTH1, FTL, FUBP1, FXYD2, FXYD3, FXYD5, FYCO1, FZD5, G6PC3, G6PD, GAB2, GABARAPL1, GABBR1, GABPB2, GADD45A, GADD45G, GALE, GALNT10, GALNT14, GALNT18, GALNT8, GAN, GAPDH, GAPVD1, GARIN1B, GATAD2B, GATD3, GATM, GBA2, GCLC, GCNT4, GDA, GDAP1, GDPGP1, GEMIN2, GEMIN6, GFM1, GGA3, GGCX, GIT2, GLRX, GLRX2, GLTP, GLUD1, GLUD2, GMPPB, GNAS, GNAZ, GNB5, GNE, GNG2, GNL3, GNL3L, GNPAT, GNPDA1, GNPTAB, GOLM1, GOLPH3, GPALPP1, GPATCH1, GPATCH2, GPATCH3, GPCPD1, GPD2, GPHN, GPN2, GPR19, GPR85, GPRIN3, GPS1, GPT2, GPX1, GPX2, GPX3, GRAMD4, GRIA4, GRIK2, GRIK5, GRIPAP1, GRM4, GRPEL2, GSDMD, GSE1, GSTCD, GSTP1, GTF2A2, GTF2E2, GTPBP1, GUCY1A2, GULP1, H2BC5, H3-3A, H4C3, HABP4, HACD3, HARS2, HAUS1, HAX1, HCN3, HDAC8, HECTD2, HELZ2, HERC4, HERC5, HERPUD1, HES1, HFE, HIP1, HIVEP2, HLA-A, HLA-B, HLA-C, HLA-DMA, HLA-E, HLA-F, HLA-G, HMBS, HMCN1, HMGB2, HMGB3, HMGCL, HMGCR, HMGXB4, HNRNPA1L3, HNRNPA2B1, HOMER2, HOPX, HPCA, HS6ST3, HSD17B14, HSP90AB1, HSP90B1, HSPA5, HSPA9, HSPB1, HYOU1, IAPP, ICA1L, ID1, ID3, IDE, IDS, IDUA, IER2, IER3, IFNGR2, IFT172, IFT22, IFT54, IFT57, IFT70A, IFT88, IGBP1, IGF2, IGFBP6, IGFBP7, IKBKB, IL13RA1, IL1R1, IL3RA, IL6R, IL6ST, ILKAP, IMMP1L, IMMT, IMPACT, INCENP, INF2, INHBA, INKA2, INO80C, INPP1, INPP5B, INS, INSIG1, INTS15, INTS4, INTS5, IPO4, IPO8, IRAK1, IRAK1BP1, IRAK2, IRF2, ISCA1, ISG15, ISL1, ITPR2, JAK1, JCAD, JOSD1, JPT1, JSRP1, JTB, JUNB, KALRN, KANK2, KARS1, KAT14, KATNBL1, KBTBD4, KBTBD7, KCNA2, KCNH6, KCNIP1, KCNJ8, KCNMA1, KCNN3, KCP, KCTD12, KCTD13, KCTD8, KDM2B, KDM4B, KDM5C, KDM7A, KGD4, KHDRBS3, KIAA0040, KIAA0513, KIAA0825, KIAA0930, KIAA1217, KIAA1328, KIF26B, KIF2A, KIF3B, KLF10, KLHDC1, KLHL23, KLHL41, KLHL5, KLHL9, KLLN, KNG1, KNTC1, KRAS, KRI1, KRT8, KRTCAP2, KSR1, KYAT1, L3MBTL4, LACTB2, LAMB1, LAMC1, LAMTOR2, LAMTOR4, LAT2, LCMT2, LCORL, LDB2, LDHA, LDLR, LDLRAD4, LEPROTL1, LETM2, LGALS16, LGMN, LIMS1, LIN54, LIN7B, LIPA, LITAF, LLPH, LMAN1, LMF2, LMNA, LMO2, LONP1, LOXL1, LPAR4, LRCH4, LRFN3, LRP10, LRP3, LRP5, LRRC24, LRRC37A3, LRRC47, LRRC58, LRRC59, LSM5, LSM6, LTBR, LYAR, LYNX1, LYRM1, LYRM7, LYSMD1, LYSMD2, M6PR, MACROD2, MACROH2A2, MAFF, MAFG, MAGEL2, MAML2, MAN1C1, MAN2A2, MAP1LC3B, MAP3K1, MAP3K14, MAP3K15, MAP3K5, MAP4, MAP7D1, MAPK10, MARCHF5, MAST2, MATN2, MBOAT4, MBP, MCM3, MCM4, MCOLN3, MCU, MCUR1, MDH1, MED15, MED20, MED25, MED29, MED7, MEGF9, MELTF, MEMO1, MEPCE, METAP2, METRN, METTL15, METTL25B, METTL5, MFHAS1, MFSD12, MFSD6, MGAT4C, MGAT5, MGLL, MGST2, MIA3, MIB1, MICAL3, MID1IP1, MIER3, MISFA, MISP3, MKNK1, MLANA, MLH3, MLIP, MLST8, MMP15, MON1A, MORC2, MORN2, MPDU1, MPHOSPH6, MPHOSPH9, MPND, MPP7, MPPE1, MPST, MPV17L2, MR1, MRPL17, MRPL37, MRPL49, MRPL53, MRPL9, MRPS11, MRPS2, MSANTD3, MSH6, MSI2, MSL1, MST1R, MT-CO2, MT-CYB, MT1E, MT1F, MT1X, MT2A, MTA3, MTAP, MTF1, MTHFD2, MTIF2, MTMR12, MTMR14, MTX1, MUC1, MUC13, MUC16, MUC17, MVP, MYD88, MYL12A, MYL6B, MYLK, MYO15A, MYO15B, MYO1B, MYO1C, MYO5A, MYOM1, MYRF, MZT2B, N4BP2, NAA16, NAALAD2, NACAD, NACC2, NAGPA, NALF1, NAP1L2, NAV2, NAV3, NBL1, NBN, NBPF14, NCAM1, NCAPG2, NCAPH2, NCKAP1, NCLN, NCOA2, NCS1, NDST1, NDST2, NDUFA12, NDUFA5, NDUFA6, NDUFB4, NDUFC1, NDUFV2, NEB, NECTIN1, NECTIN2, NEDD9, NEFM, NEIL2, NEK3, NELFB, NENF, NET1, NEUROD2, NFASC, NFE2L1, NFE2L2, NFKBIA, NFKBIB, NFKBID, NFKBIL1, NFKBIZ, NGRN, NHSL3, NISCH, NKRF, NKX3-1, NKX6-1, NLRP1, NMRAL1, NOCT, NOL10, NOP56, NOP58, NOP9, NOPCHAP1, NOVA2, NPAS2, NPAS3, NPDC1, NPHP4, NPIPA3, NPIPA5, NPIPB11, NPRL2, NR2F2, NR3C2, NR4A2, NR5A1, NRAS, NRP1, NRSN2, NSRP1, NT5DC2, NT5DC3, NTAN1, NUAK1, NUDT14, NUDT2, NUDT3, NUDT4, NUMBL, NUP133, NUP160, NUP188, OAS3, OCRL, ODF2, OGT, ONECUT2, ORC4, ORMDL2, OSBPL10, OSBPL1A, OSBPL3, OSTM1, OXA1L, P2RX4, P3H1, P3H3, P4HA1, P4HA2, P4HB, PA2G4, PAAF1, PACRGL, PACS1, PAK3, PAM, PAM16, PANX1, PAPOLA, PAPSS2, PAQR7, PARD3, PARP1, PARP14, PARVA, PARVB, PAWR, PBX3, PBXIP1, PC, PCDHA10, PCDHA9, PCDHB16, PCNA, PCNX1, PCP4, PCSK1N, PCSK5, PDCD2L, PDE12, PDE6B, PDE7A, PDHX, PDIA4, PDK4, PDLIM1, PDLIM4, PDLIM7, PDZD8, PEMT, PER1, PEX11A, PEX14, PEX19, PFKFB2, PFKP, PFN2, PGAP1, PGAP2, PGAP3, PGAP6, PGM2L1, PGP, PGPEP1, PGS1, PHACTR1, PHF1, PHF11, PHF20L1, PHF5A, PHKA2, PHLDA3, PHLDB1, PHLDB3, PHYKPL, PI15, PIAS3, PIGF, PIGO, PIGS, PIGW, PIK3C2B, PIK3CD, PIK3IP1, PIK3R1, PIKFYVE, PINX1, PIP4K2B, PIP4P1, PIP5K1C, PITPNM1, PITPNM2, PKIB, PKP3, PLA1A, PLA2G6, PLAC8, PLAG1, PLCB1, PLCH2, PLEC, PLEKHA2, PLEKHA8, PLEKHM2, PLG, PLK2, PLLP, PLOD2, PLPP5, PLPPR1, PLPPR2, PLS1, PLXNB1, PML, PNMA2, PNP, PNPLA7, POC1B, POC5, PODXL2, POLB, POLD3, POLDIP3, POLR1A, POLR2C, POLR2G, POLR2L, POLRMT, POMC, PON2, PON3, PORCN, PPA1, PPFIA3, PPIAL4D, PPIB, PPIL1, PPL, PPM1B, PPM1N, PPP1R10, PPP1R13B, PPP1R13L, PPP1R15A, PPP1R1A, PPP1R37, PPP1R3B, PPP1R7, PPP1R9A, PPP2R2B, PPP3CA, PPP3CC, PPP4R3B, PPY, PRDM16, PRDM4, PRDX4, PRDX5, PREX1, PRKAG2, PRKAR1B, PRKD1, PRKD2, PRLR, PRMT6, PRMT7, PRNP, PROCR, PROS1, PROSER1, PROX1, PRPF3, PRPF38B, PRPF40A, PRPF40B, PRPH, PRPS2, PRR14, PRR15L, PRRC2B, PRRG3, PRRG4, PSD, PSD3, PSD4, PSEN2, PSG6, PSMA3, PSMB1, PSMB10, PSMB6, PSMB9, PSMC2, PSMD10, PSMD12, PSMD8, PSME1, PSME2, PSME3, PSMF1, PSPH, PTBP2, PTCD1, PTGIR, PTGR3, PTK2B, PTP4A2, PTP4A3, PTPN13, PTPN20, PTPN21, PTPN3, PTPN9, PWWP2B, QKI, QNG1, QPCT, QRFP, QSOX1, QSOX2, R3HCC1L, RAB11B, RAB11FIP5, RAB14, RAB27A, RAB2B, RAB31, RAB36, RAB3IP, RAB40B, RAB40C, RAB9A, RABL2A, RAD21, RAD9A, RANGAP1, RAP1B, RAP1GAP, RAP1GAP2, RAP2B, RAPGEF5, RAPGEF6, RASGEF1A, RASGRF2, RASGRP1, RASSF5, RASSF6, RAVER1, RB1, RBM25, RBM27, RBM3, RBM41, RBM6, RBP4, RBSN, RCC1L, RCN1, RCN2, RCOR1, RCOR3, RECK, RECQL5, REEP1, REEP5, REG1B, RELCH, REST, RFC4, RFNG, RFWD3, RFX1, RFXAP, RGPD3, RGPD4, RGPD8, RGS12, RGS16, RGS22, RGS4, RGS9, RHBDF2, RHNO1, RHOBTB1, RHOC, RHOG, RHOT1, RIC8B, RIN2, RING1, RINL, RIPOR1, RMDN2, RNASE4, RNF103, RNF114, RNF135, RNF146, RNF168, RNF170, RNF187, RNF207, RNF212, RNF213, RNF215, RNF217, RNF4, RNFT1, RNMT, ROBO2, RORB, RPAP2, RPAP3, RPE, RPL14, RPL22, RPL35, RPL7A, RPLP2, RPN2, RPP14, RPS12, RPS15, RPS5, RPS6KA5, RPS7, RPTOR, RRP1B, RTKN, RTL1, RTL6, RTRAF, RUBCN, RUNX1T1, RWDD4, S100A11, S100A6, S1PR2, SACM1L, SAMD1, SAMD12, SARDH, SARS2, SASH1, SAT1, SATB2, SBDS, SBNO2, SCAI, SCARB2, SCFD2, SCG2, SCGB2A1, SCIN, SCN11A, SCN3A, SCN3B, SCN9A, SCRIB, SCRN1, SDE2, SDF2L1, SDHD, SEC61A2, SEMA3G, SEMA4B, SEPHS2, SEPTIN10, SEPTIN3, SEPTIN8, SERF1A, SERINC5, SERPINA1, SERPINE2, SERPINI1, SERTAD1, SERTAD3, SESTD1, SET, SETD4, SETD7, SETDB2, SEZ6L, SF3B4, SFI1, SFMBT1, SFMBT2, SFT2D1, SFTPA2, SFXN2, SFXN5, SGIP1, SGK3, SGMS1, SGPP2, SGSM2, SH2B1, SH3BGR, SH3BGRL, SH3BGRL2, SH3BP4, SH3RF1, SHANK3, SHB, SHF, SHISA5, SHISA7, SHISAL2B, SHLD2, SIDT2, SIN3A, SIRT5, SIX3, SKAP2, SLAIN1, SLC10A7, SLC12A5, SLC12A8, SLC16A12, SLC16A9, SLC18A2, SLC1A3, SLC22A15, SLC22A2, SLC22A4, SLC25A13, SLC25A26, SLC25A28, SLC25A29, SLC25A4, SLC25A43, SLC25A45, SLC26A11, SLC27A4, SLC29A4, SLC2A1, SLC30A8, SLC35B1, SLC35B4, SLC35D1, SLC35E3, SLC35H1, SLC36A2, SLC38A12, SLC38A4, SLC39A13, SLC39A14, SLC3A1, SLC40A1, SLC43A2, SLC4A8, SLC52A2, SLC7A3, SLC7A4, SLC7A5, SLC8A2, SLC9A8, SLCO2B1, SLCO4A1, SLF1, SLF2, SLX9, SMAD1, SMAD3, SMAD5, SMAP2, SMARCA2, SMARCAL1, SMARCB1, SMARCD2, SMCO4, SMG7, SMG8, SMIM12, SMIM13, SMIM20, SMIM22, SMN1, SMN2, SMOC1, SMPD1, SMPDL3B, SMURF2, SMYD3, SMYD4, SNAP23, SNRNP35, SNRPA1, SNRPD1, SNRPF, SNTA1, SNX12, SOCS4, SOCS5, SOCS7, SOD2, SOHLH2, SOWAHC, SOX13, SOX4, SPAG9, SPATA1, SPATA22, SPATA33, SPATC1L, SPATS2L, SPDYE18, SPDYE6, SPECC1, SPEG, SPIDR, SPIN4, SPINK1, SPINT2, SPOPL, SPPL2A, SPRYD3, SPTBN2, SPTY2D1, SQSTM1, SRD5A3, SRFBP1, SRGAP2, SRGAP2C, SRGAP3, SRP19, SRP68, SRRM1, SRRM2, SRRT, SRXN1, SS18L1, SSBP2, SSH3, SSTR1, SSTR2, SSTR3, ST13, ST14, ST3GAL1, ST3GAL5, ST7, STAG3, STAP2, STARD3, STARD9, STAT1, STAT3, STAT4, STIM2, STIMATE, STK10, STK11, STK11IP, STK25, STK35, STK40, STMN1, STOM, STX7, STXBP3, STXBP4, SUCO, SUFU, SULT1C2, SUMF2, SUN1, SURF2, SYDE2, SYN1, SYNE2, SYNJ2, SYNJ2BP, SYNRG, SYT3, SYTL3, TAB1, TAF1B, TAF6, TAF9, TAGLN2, TANGO6, TAOK2, TAP1, TAPBP, TARBP1, TARBP2, TARS1, TAX1BP3, TBC1D16, TBCA, TCAIM, TCEAL6, TCEAL8, TCFL5, TCTN1, TDRP, TEAD1, TECPR1, TENM4, TENT5A, TES, TESC, TFAM, TFB2M, TFDP2, TFF3, TGFB1, TGFBI, THAP12, THAP4, THAP5, THEM4, THEM6, THRAP3, THTPA, TIAM1, TIAM2, TIMM10B, TIMM21, TIMM22, TIMM23B, TIMP1, TIMP2, TINAGL1, TIPIN, TKT, TLCD5, TLE1, TLE3, TLN1, TM2D3, TM9SF1, TM9SF2, TMA16, TMBIM6, TMC4, TMEM117, TMEM123, TMEM126A, TMEM126B, TMEM143, TMEM161A, TMEM163, TMEM165, TMEM167A, TMEM176A, TMEM176B, TMEM196, TMEM222, TMEM223, TMEM230, TMEM236, TMEM237, TMEM243, TMEM254, TMEM258, TMEM38B, TMEM39B, TMEM41A, TMEM45B, TMEM61, TMEM62, TMEM64, TMEM67, TMEM68, TMEM8B, TMOD1, TMSB10, TMSB4X, TMX3, TNFAIP8, TNFRSF10C, TNFRSF12A, TNFRSF1A, TNFRSF21, TNIK, TNIP1, TNK2, TNKS, TNR, TNRC18, TNS3, TOLLIP, TOM1, TOP3A, TP53BP2, TP53I13, TP53INP2, TPD52L2, TPM1, TPP1, TPP2, TPPP3, TPRG1L, TPST1, TRAFD1, TRAM2, TRAP1, TRAPPC12, TRAPPC13, TRAPPC2L, TRERF1, TRIB1, TRIM11, TRIM25, TRIM35, TRIM38, TRIM39, TRIM68, TRIM9, TRIOBP, TRIP10, TRIQK, TRIR, TRMT13, TRMT6, TRMT61B, TRNP1, TRPM3, TSC2, TSLIG1, TSLIG2, TSNARE1, TSPAN1, TSPAN17, TSPAN31, TSPYL1, TTC1, TTC39C, TTF1, TTL, TTLL4, TTLL5, TTR, TUB, TUBA1A, TUBA1C, TUBA4A, TUBB3, TUBGCP2, TUBGCP3, TUBGCP5, TWF1, TXN, TXNDC17, TXNRD3, TYK2, TYMS, TYRO3, TYSND1, U2AF1, U2AF2, UAP1L1, UBALD1, UBAP1, UBB, UBE2L6, UBE2V1, UBE2W, UBE3A, UBR1, UBXN7, UCHL1, UCN3, UCP2, UEVLD, UFC1, UGCG, UGDH, UGGT2, ULK2, ULK4, UNC119B, UPF1, UPP1, UQCC4, UQCC5, UQCRFS1, URB1, URGCP, URM1, USP10, USP12, USP18, USP4, USP42, USP45, USP46, USP54, USPL1, UTP11, UTP25, UTS2B, UVRAG, UVSSA, VAC14, VAMP8, VAPB, VARS1, VCPIP1, VEGFA, VGF, VHL, VIL1, VIM, VKORC1, VMA22, VMP1, VOPP1, VPS26A, VPS26C, VPS35, VPS37A, VPS37B, VPS39, VSIG10, VTI1B, VWA5A, VWA5B2, VWA7, VWC2, WBP2, WBP2NL, WDR1, WDR33, WDR35, WDR43, WDR7, WEE1, WFDC2, WFS1, WHR1, WIPI1, WNK2, WNK3, WNT4, WRN, WWC1, XBP1, XTBD1, YARS2, YEATS4, YJU2B, YPEL2, YPEL5, YY1, ZBED1, ZBTB11, ZBTB20, ZBTB43, ZC2HC1C, ZC3H12C, ZC3H3, ZC3H4, ZC3H6, ZC3HC1, ZCCHC14, ZCCHC8, ZDHHC14, ZDHHC2, ZDHHC20, ZDHHC4, ZFAND3, ZFAND4, ZFP36, ZFP64, ZHX1, ZMAT2, ZMPSTE24, ZMYM6, ZNF10, ZNF106, ZNF121, ZNF136, ZNF140, ZNF160, ZNF165, ZNF181, ZNF182, ZNF197, ZNF2, ZNF22, ZNF24, ZNF248, ZNF260, ZNF273, ZNF275, ZNF283, ZNF317, ZNF32, ZNF320, ZNF322, ZNF334, ZNF335, ZNF347, ZNF354B, ZNF407, ZNF43, ZNF444, ZNF445, ZNF460, ZNF467, ZNF470, ZNF540, ZNF544, ZNF552, ZNF559, ZNF579, ZNF606, ZNF607, ZNF608, ZNF616, ZNF623, ZNF627, ZNF629, ZNF639, ZNF672, ZNF677, ZNF692, ZNF770, ZNF772, ZNF773, ZNF774, ZNF776, ZNF787, ZNFX1, ZNHIT2, ZNRF1, ZSCAN29, ZSWIM6
Column: 40246_2024_582_MOESM1_ESM.xlsx-Sheet1-Unnamed_5

Paper: PMC10851551 (part 2 of 2)
